Paper: PMC10730005
Source: Rummagene, which extracts columns of genes from supplementary tables. Genes are given as human symbols even where the study used another organism, and not in the table's order.

Column: CAI2-2-448-s001.docx-1-Official_symbol
Caption: LUAD [11], and LUSC [7] were consistent with previous independent studies (Supporting Information: Table **S1**)  Supporting information  Click here for additional data file
Genes (6): RUNX1, RELA, MYC, EGR1, TAL1, ERG
